Paper: PMC7882404
Source: Rummagene, which extracts columns of genes from supplementary tables. Genes are given as human symbols even where the study used another organism, and not in the table's order.

Column: CEJI-45-43205.nxml--Gene
Caption: min, followed by 50 denaturation cycles at 95°C for 15 s, appropriate annealing temperature (**Table 2**)  Primer sequences and appropriate annealing temperatures used during real-time polymerase chain reactionTLR2NOD1TRAF6HMGB1GAPDH
Genes (5): GAPDH, HMGB1, NOD1, TLR2, TRAF6
